Source: Rummagene, which extracts columns of genes from supplementary tables. Genes are given as human symbols even where the study used another organism, and not in the table's order.

Genes (6): ARID1A, BCOR, CTNNB1, PHF6, PIK3CA, PTEN
Column: Table_1.xls-Sheet1-Genomic_mutation_profiling_of_this_patient
Caption: Click here for additional data file

Paper: PMC10619721
